Paper: PMC8562569
Gene lists read by software from the paper's tables and supplementary files (Rummagene). Names were converted to human gene symbols, whatever the organism studied; row order is not kept.

Column: NIHMS1716880-supplement-Source_Data_for_Figure_7.xlsx-Fig_7c-PIKFYVE
Genes (12): PIK3CG PIK3CD PIP4K2C PIK3CA PIK3CB PIP5K1A PIK3C3 PIP4K2B PIK3C2B PIP5K1C PI4KB PIK3C2G
